Paper: PMC13505547
Gene lists read by software from the paper's tables and supplementary files (Rummagene). Names were converted to human gene symbols, whatever the organism studied; row order is not kept.

Column: v1.xml-Table_3-Carbon_site; v2.xml-Table_3-Carbon_site
Genes (9): C12orf57, C2, C3, C4A, C5, C6, C7, C9, PLAC8
